Paper: PMC11180138
Source: Rummagene, which extracts columns of genes from supplementary tables. Genes are given as human symbols even where the study used another organism, and not in the table's order.

Column: 41420_2024_2066_MOESM2_ESM.xlsx-Supplementary_Table_1-Table_S1_Genes_of_Brown_module
Genes (1079): A1CF, AADAT, AARD, ABAT, ABCA5, ABCC2, ABCC6, ABHD15, ABHD6, ABO, ACAA1, ACAA2, ACAD11, ACAD8, ACADSB, ACAT1, ACE2, ACMSD, ACO1, ACO2, ACOT1, ACOT12, ACOT2, ACOT4, ACOT6, ACOT7, ACOX1, ACOX2, ACP5, ACSBG2, ACSF2, ACSL1, ACSM2A, ACSM2B, ACSM5, ACSS2, ACSS3, ACVR1C, ADAMTS15, ADH5, ADH6, ADI1, ADM2, ADORA2A, ADSS1, AFG1L, AFM, AFMID, AFTPH, AGAP1, AGBL4, AGMAT, AGMO, AGPAT3, AGXT2, AHCY, AHCYL2, AIG1, AK4, AKAP1, AKAP19, AKAP3, AKR1A1, AKR1C3, AKR7A2, AKR7A3, AKR7L, ALAD, ALB, ALDH1B1, ALDH1L1, ALDH3A2, ALDH4A1, ALDH5A1, ALDH6A1, ALDH7A1, ALDH8A1, ALDH9A1, ALDOB, ALKBH5, ALLC, ALPL, ALS2, AMDHD1, AMT, ANK2, ANK3, ANKRD46, ANKS1B, ANKS4B, ANPEP, ANXA9, AOC1, AOX1, AP1AR, AP1S1, AP3S2, APLN, APOA1, APOA2, APOE, APOH, APOOL, AQP1, ARHGAP24, ARHGAP35, ARHGEF28, ARRDC3, ARSB, ARSL, AS3MT, ASAP2, ASB13, ASB15, ASB9, ASL, ASPA, ASS1, ATL2, ATP1B1, ATP5F1A, ATP5F1B, ATP5F1C, ATP5IF1, ATP5ME, ATP6V0A4, ATP6V0C, ATP6V0D2, ATP6V0E2, ATP6V1A, ATP6V1B2, ATP6V1E1, ATP6V1G3, ATPAF1, AUH, AVPR1A, AZGP1, B3GNT4, BAG3, BCAS3, BCAT2, BCKDHB, BCL2L1, BCO1, BCR, BDH2, BHMT, BHMT2, BKGD, BNIP3, BPHL, BSG, BSND, BST1, BTD, C10orf67, C11orf52, C11orf71, C1QTNF7, C1orf115, C1orf210, C1orf56, C2CD2L, C3orf85, C5, CA2, CA4, CACHD1, CADM4, CALB1, CALM1, CALML3, CAMK2A, CAMK2G, CAMK2N1, CAPN3, CAPN5, CAT, CCDC200, CCND1, CCNYL1, CCT6B, CD109, CD164, CDADC1, CDC14B, CDC20B, CDH9, CDHR2, CDK14, CDK18, CDNF, CELF3, CELSR1, CENPS, CERS2, CES2, CES3, CFAP57, CFAP68, CFL2, CGNL1, CHCHD4, CHP2, CHPT1, CIDEB, CISD1, CLCN4, CLCN5, CLDN2, CLDN8, CLEC18A, CLEC18C, CLPB, CLPTM1, CLRN3, CLTRN, CLYBL, CMBL, CMYA5, CNDP1, COL19A1, COLEC11, COQ5, COTL1, COX14, COX18, COX6A1, COX6C, COX7A2L, COX7B, COX8A, CPN2, CPNE6, CPT1A, CPT2, CRAT, CREB3L3, CRHBP, CRYAA, CRYBB3, CRYL1, CRYM, CRYZ, CTH, CTSB, CTSV, CTXN3, CUBN, CWH43, CXCL14, CYB5A, CYB5D1, CYB5R1, CYP17A1, CYP2B6, CYP2J2, CYP3A4, CYP3A7, CYP3A7-CYP3A51P, CYP46A1, CYP4F12, CYP4F2, CYP4F3, CYP4V2, CYP8B1, DAB2, DAO, DBH, DBT, DDAH1, DDC, DDO, DDT, DENND11, DENND1A, DENND5B, DERA, DGKB, DHCR24, DHDDS, DHRS2, DHRS4, DHRS4L2, DHTKD1, DIO1, DIO2, DIP2C, DIS3L, DLEU7, DLST, DMAC2L, DMGDH, DMRTA1, DNAJA3, DNAJB9, DNAJC12, DNAJC16, DNAJC6, DNMT3L, DOCK7, DOK6, DPEP1, DPF3, DPP4, DPYS, DRICH1, DYNLL2, EAF2, EARS2, EBNA1BP2, ECH1, ECHDC3, ECHS1, ECI2, EDAR, EHD1, EHHADH, EIF1B, EIF3C, EIF4EBP2, ENPEP, ENPP2, ENPP3, ENPP6, ENPP7, ENTPD5, EPB41L3, EPHX1, EPHX2, EPM2A, ERI3, ERLIN1, ERP27, ESPL1, ESPN, ETFA, ETFB, ETNK2, ETNPPL, EXOC3, EXPH5, F11, F12, FAABTP, FABP1, FAH, FAHD1, FAM124A, FAM149A, FAM151A, FAM177A1, FAM20C, FAM47E-STBD1, FANCC, FBP1, FBXL5, FBXO21, FBXO7, FER1L6, FGF5, FGGY, FH, FHIT, FIGNL2, FKBP4, FLVCR2, FMC1-LUC7L2, FMO1, FMO4, FN3K, FNIP2, FOLH1, FOLR1, FOXRED2, FREM2, FRMD3, FRMD7, FSTL4, FTCD, FTCDNL1, FTL, FUT6, G0S2, GABRB2, GABRB3, GALK2, GALM, GAMT, GANC, GATB, GATM, GBA3, GBE1, GCDH, GCH1, GCHFR, GCLC, GCLM, GCNT2, GCSH, GDA, GGH, GGT1, GGT6, GHITM, GHR, GIPC2, GJB1, GJB2, GK, GLB1L, GLB1L2, GLDC, GLOD5, GLRX, GLRX2, GLS, GLTPD2, GLUD1, GLUD2, GLYAT, GLYATL1, GNAL, GNPDA1, GNS, GOSR2, GOT1, GPAT3, GPC3, GPD1, GPD1L, GPHN, GPHRA, GPHRB, GPR137B, GPR155, GPR160, GPRASP3, GPT2, GPX3, GRAMD1B, GRAMD1C, GRB10, GRHL1, GRIA3, GSS, GSTA1, GSTA2, GSTK1, GSTM4, GSTO1, GSTZ1, GYPA, H1-2, HACL1, HADH, HADHA, HADHB, HAGH, HAO1, HAO2, HAPLN4, HDAC6, HDHD2, HDHD3, HEATR4, HECW1, HEXIM2, HGD, HIBADH, HIBCH, HMGCL, HMOX1, HNF4A, HOXC10, HOXD4, HOXD8, HPD, HPGD, HRG, HSD17B10, HSD17B12, HSD17B14, HSDL2, HSPA8, HSPA9, HYKK, ICOSLG, IDH1, IDH2, IDH3B, IDNK, IGF2BP1, IGSF11, IGSF22, IGSF9, IL17RB, ILDR2, IMMP2L, INKA2, INSR, IQSEC3, ISOC1, ITPK1, ITPR2, IYD, KATNAL2, KCNAB2, KCNE3, KCNG2, KCNJ10, KCNJ15, KCNJ3, KCNK10, KCNK5, KCNMB4, KCNN2, KCTD6, KDR, KGD4, KHK, KIAA1191, KIF16B, KIF21A, KIF3B, KL, KLB, KLKB1, KMO, KYNU, L2HGDH, L3MBTL4, LAD1, LAMTOR5, LARP4, LARS2, LDHB, LGALS2, LGMN, LHPP, LIAS, LIN52, LOC102724652, LONP1, LONRF3, LRBA, LRP2, LRP5, LRPAP1, LRPPRC, LRRC37A3, LRRTM1, LYRM1, MACROD1, MAJIN, MAOA, MAOB, MAP7, MAP7D2, MAPKAP1, MARVELD3, MAST4, MAT2A, MATCAP2, MCCC1, MCCC2, MCOLN3, MCUR1, MDH1, MEI4, MFAP3L, MFSD12, MGAM, MGAT3, MGST2, MICU1, MIOX, MIPEP, MISP, MKKS, MME, MMUT, MOB1B, MOGAT2, MORN4, MOV10L1, MPC2, MPDZ, MPP1, MRLN, MRO, MRPL37, MRPL46, MRPL49, MRPL54, MRPS15, MRPS26, MSH3, MSMO1, MSRA, MSRB2, MT-CO1, MT-CO2, MT-CYB, MT-ND1, MT-ND2, MT-ND3, MT-ND4, MT-ND4L, MT1X, MTCH2, MTHFD1, MTHFS, MTNR1A, MTTP, MTURN, MUC13, MYCN, MYLK4, MYOM2, MYOM3, MYORG, NAGS, NAPEPLD, NAT1, NAT8, NCKAP5, NCOA7, NCR3LG1, NDFIP2, NDUFA1, NDUFA2, NDUFA3, NDUFA9, NDUFB10, NDUFB3, NDUFS1, NDUFS2, NDUFS3, NDUFV2, NECAB2, NECTIN1, NET1, NFE2L2, NGEF, NHERF1, NHERF4, NINL, NIPSNAP1, NMRK1, NNT, NOL4, NOTUM, NPR3, NQO2, NRTN, NSUN7, NT5E, NUDT13, NUDT16, NUDT6, NXPH2, OCIAD2, OGDH, OIT3, OR2M3, OR2T29, OSBPL6, OSGIN1, OTOGL, OXCT1, P4HA1, P4HA2, PACC1, PAFAH2, PAH, PAIP2B, PALM3, PALS1, PANK1, PAQR5, PARD6B, PARM1, PATJ, PBLD, PC, PCBD1, PCCA, PCCB, PCDH15, PCK2, PCLO, PCTP, PCYOX1, PCYT2, PDE4DIP, PDK2, PDK3, PDP2, PDPR, PDSS2, PDXP, PDZD2, PDZD8, PDZK1IP1, PDZRN3, PEBP1, PEG3, PEPD, PEX5, PEX7, PGM1, PHB1, PHGDH, PHYH, PIK3R4, PINK1, PIP5K1B, PIPOX, PKLR, PKP2, PLA2G12B, PLAAT2, PLAAT5, PLCD4, PLCL1, PLCXD2, PLD1, PLEKHA6, PLEKHA7, PLEKHB2, PLG, PLIN2, PLOD1, PLPPR4, PM20D1, PMVK, PNMA6A, PNP, PNPLA3, PNPLA4, PNPO, POLD3, POLDIP2, PPA2, PPARA, PPP1R16A, PPP1R16B, PPP1R21, PPP1R3E, PPP2R2B, PRAP1, PRDX2, PRDX3, PRDX6, PRKAA2, PRKAG2, PRKCE, PRKCZ, PRKN, PRLR, PRNP, PRODH2, PROZ, PRR13, PRSS51, PRXL2A, PSAT1, PSPH, PTGFR, PTGR1, PTGR2, PTH1R, PTPRD, PWWP3B, PXMP2, QDPR, QPRT, R3HDML, RAB11FIP3, RAB11FIP4, RAB11FIP5, RAB29, RAB3IL1, RALYL, RAPGEF4, RASGRF2, RASSF8, RBM47, RBP5, RBPMS2, RCAN1, RDH10, RDH11, REEP6, REXO2, RFFL, RGL1, RGN, RGPD3, RGS9BP, RHOBTB1, RIDA, RITA1, RMND1, RMND5A, RNF128, RNF157, RNF181, RNF183, RNF212B, RNLS, RPA3, RPP14, RRAGD, RTCA, RTKN, RTN4, RUNDC3B, SAMM50, SARDH, SAT2, SCN7A, SCN8A, SDC1, SDHA, SDHB, SDHD, SDSL, SEPHS2, SERPINA1, SERPINA6, SERPINC1, SERPINF2, SESN2, SETD3, SFMBT1, SFXN1, SFXN2, SFXN4, SFXN5, SH3GL2, SH3YL1, SHH, SHMT1, SHOC1, SHPK, SIAE, SLC10A2, SLC12A6, SLC13A2, SLC13A3, SLC16A1, SLC16A10, SLC16A12, SLC16A13, SLC16A2, SLC16A4, SLC16A9, SLC17A1, SLC17A3, SLC17A5, SLC1A1, SLC22A13, SLC22A14, SLC22A2, SLC22A24, SLC22A4, SLC22A5, SLC22A6, SLC22A7, SLC22A8, SLC23A1, SLC25A10, SLC25A13, SLC25A20, SLC25A30, SLC25A4, SLC25A42, SLC25A44, SLC26A7, SLC27A2, SLC28A1, SLC2A11, SLC2A12, SLC2A2, SLC30A2, SLC30A4, SLC30A8, SLC31A1, SLC34A1, SLC35D1, SLC36A2, SLC38A3, SLC38A4, SLC39A5, SLC3A1, SLC3A2, SLC41A1, SLC43A2, SLC46A1, SLC46A3, SLC47A1, SLC47A2, SLC4A4, SLC51A, SLC51B, SLC5A11, SLC5A12, SLC5A9, SLC6A13, SLC6A19, SLC7A7, SLC7A8, SLC7A9, SLC9A2, SLC9A3, SLCO4C1, SLIT2, SMIM1, SMIM10L2A, SMIM10L2B, SMIM18, SMIM32, SMLR1, SMPDL3A, SMTNL2, SNTA1, SNTB2, SNTG1, SNX30, SNX5, SOD1, SORCS1, SORCS2, SORD, SOWAHB, SOWAHC, SPAG5, SPATA17, SPINK1, SPMIP6, SPR, SPRYD4, SPRYD7, SPTBN4, SRD5A2, ST13, ST20-MTHFS, ST3GAL1, STAU1, STC2, STEAP2, STIMATE, STIMATE-MUSTN1, STON2, STRA6, STRADB, STRIT1, STX3, SUCLG1, SUCLG2, SUGCT, SULT1C2, SUOX, SUSD2, SYN2, SYPL2, SYT6, TACO1, TBC1D13, TBC1D8B, TCAIM, TCEA3, TCN2, TDP2, TENM1, TESMIN, TFEC, TGFBR3, TGFBR3L, THAP9, THNSL1, THRSP, THY1, TINAG, TKFC, TLN2, TM7SF2, TM7SF3, TMBIM6, TMED4, TMEM106A, TMEM132E, TMEM139, TMEM141, TMEM174, TMEM176B, TMEM192, TMEM52B, TMIGD1, TMT1A, TMT1B, TNFRSF10D, TNN, TPCN1, TPD52, TPP1, TPRG1L, TRAP1, TRHDE, TRIM47, TRIM55, TRIM6, TRIM6-TRIM34, TRIM69, TRIM71, TRPC7, TRPM3, TRPM7, TSFM, TSPAN33, TST, TTC21B, TTC22, TTC39B, TTPA, TUBB4B, TUBG1, TUBG2, TUFM, TXN, TYW2, UBR3, UBXN8, UGDH, UGT1A4, UGT1A9, UGT2B7, UGT3A1, UGT3A2, UPB1, UPP2, UQCRC1, UQCRC2, UQCRFS1, USH1C, USP51, VAV3, VDAC1, VDR, VEPH1, VIL1, VSTM4, VSTM5, VTN, VWA8, WASHC1, WDFY3, WDR7, WDR72, WDSUB1, WLS, XPNPEP2, XYLB, YBEY, YIPF4, ZDHHC2, ZDHHC9, ZFAT, ZGPAT, ZHX3, ZNF69, ZNF710, ZNF804B, ZNF844, ZSWIM5, ZYG11A
